Paper: PMC11433764
Gene lists read by software from the paper's tables and supplementary files (Rummagene). Names were converted to human gene symbols, whatever the organism studied; row order is not kept.

Column: molecules-29-04471.nxml-Table_2-Gene; molecules-29-04471.nxml-Table_3-Gene
Genes (6): ENTPD2, ENTPD1, KRT10, ENTPD3, ENTPD5, CDH1
